Paper: PMC8522094
Source: Rummagene, which extracts columns of genes from supplementary tables. Genes are given as human symbols even where the study used another organism, and not in the table's order.

Column: 12906_2021_3425_MOESM1_ESM.docx-0-Gene
Caption: We identified 25 DEGs (**1**)  Additional file 1: Table S1 25 DEGs in HepG2 cells after Astragalus membranaceus treatment. Table S2 All significantly enriched biological processes (GO terms). Table S3 256 genes significantly associated with HCC prognosis. Figure S1. (A) MT1G expression level tended to decrease in human fibroblasts in daidzein treatment group. (B) After excluding outliers, MT1G expression level was significantly decreased in human fibroblasts in daidzein treatment group. (C) MT2A expression level tended to increase in human fibroblasts in daidzein treatment group. Figure S2. (A) GSEA analysis of ferroptosis showed that ferroptosis was increased after daidzein treatment in human fibroblasts. (B) The ferroptosis potential index (FPI) was significantly increased after daidzein treatment in human fibroblasts. Figure S3. GSEA analysis of negative regulation of growth showed that Astragalus membranaceus may inhibit the growth of HepG2 cells
Genes (21): ABCC2 AKR1B15 AQP8 CPLX2 CTSB FERMT2 GCNT3 GDF15 HMGCS1 HMOX1 IDI1 KISS1R KRT24 MR1 MT1F MT1G MT1X PTGR1 RASD1 RHOD SERPINE1

Column: 12906_2021_3425_MOESM1_ESM.docx-2-Gene
Genes (31): ACTR8 ADGRF4 APOA1 BBS7 CHRNA5 CLIP4 CT83 DNER DYNLT1 FABP6 FGFRL1 GAGE1 GPSM2 GRIA2 HOXC8 HOXD9 LIN28B MAGEA10 MTFR2 OTOG PAEP PCDHA1 PLXNA1 PRKCQ SESN2 SHISA9 SKA3 SLC16A3 SPP1 TMEM40 XAGE5

Column: 12906_2021_3425_MOESM1_ESM.docx-2-Gene_1
Genes (23): C11orf21 CCDC163 CCDC185 EIF5A2 EPO ETV4 HMGB2 KIF23 KLK13 LRP2 MCM7 MMP3 N4BP1 NPIPB3 OTC PPP1R14C SNX5 SSPN TEX261 TLCD3B TMTC3 TNNI3 ZNF43

Column: 12906_2021_3425_MOESM1_ESM.docx-2-Gene_2
Genes (28): ANAPC5 APCDD1 ARHGAP40 BATF2 CCDC91 CHRND CITED2 CPXM1 DMAC2L FRAS1 ING5 INMT ITGB5 KIAA0319 MAP3K1 MFF MKKS NDUFB6 RTN1 S100A9 SCGB1D2 SLC2A1 SLC6A17 SLCO6A1 SPINDOC SULT1C4 TUBA1C UMAD1

Column: 12906_2021_3425_MOESM1_ESM.docx-2-Gene_3
Genes (30): ACSL6 BPIFB4 CDC45 CDX2 CENPO CLSTN3 DNM1L EPB41L1 FHOD3 GNPDA2 INTS6 MAGEA3 MANEAL MT1G MTRR NRBP2 NUDT12 ORC1 PABPC4L PPFIA4 RASGRP2 S100P SAP30 SMC4 SOHLH2 SUN1 TFAP4 TM4SF19 WNT3A ZC3HC1

Column: 12906_2021_3425_MOESM1_ESM.docx-2-Gene_4
Genes (29): ACOT12 ALPI AP2S1 BRINP3 CDCA8 CEP15 COASY CXCL8 DGAT2 FBXW11 HOXD10 HPD LGSN LRRC39 MYH9 NCDN NUCB1 P4HA1 PARD3 PDZD4 PGAP4 RALGAPB SLC15A1 SP110 SULT2A1 TRAPPC13 TTC28 WDR77 ZBTB7B

Column: 12906_2021_3425_MOESM1_ESM.docx-3-ARHGEF5
Genes (15): ANXA10 ATP5MF-PTCD1 CES3 COL22A1 FUT4 HAPLN1 LMNB2 MAGEA4 NEIL3 NR0B1 RIBC2 SACK1D SH3RF3 ZGRF1 ZNF391

Column: 12906_2021_3425_MOESM1_ESM.docx-3-FSD1L
Genes (14): ATP10D BIRC5 CARNMT1 CCDC88A CDCP1 DPH2 NBPF1 NUP43 RAD1 SETBP1 SGPP2 SLC25A19 SUCO TREM2

Column: 12906_2021_3425_MOESM1_ESM.docx-3-BUB1
Genes (12): ABHD4 ACER2 ARHGAP10 CCL14 CHRDL1 DSCC1 EGLN3 HP1BP3 PAPOLA POPDC3 TREM1 TRNP1

Column: 12906_2021_3425_MOESM1_ESM.docx-3-ADAM12
Genes (10): ANKMY2 ART5 DNAJC6 HCN1 SLC6A1 SOX17 SRM SUPT20H TBC1D16 TECR
